Paper: PMC10359577
Gene lists read by software from the paper's tables and supplementary files (Rummagene). Names were converted to human gene symbols, whatever the organism studied; row order is not kept.

Column: gutjnl-2022-328048supp002.xlsx-S15a-Unnamed_3; gutjnl-2022-328048supp002.xlsx-S15a-Unnamed_13
Genes (33): GNG2, SLC6A6, SEL1L, CACNB2, SPTLC2, DCC, TASP1, SUPT6H, PNLIPRP2, RORA, HEATR1, AKAP6, EXOSC3, NAT2, SMARCA2, DAGLB, ANO3, BMF, IMPA1, TTC23, KRT80, COBLL1, GHRHR, KCNMA1, LDB2, GALP, TMEM132D, RFTN1, SQOR, MYOC, NTRK1, SKIC2, FAM149A
